Source: Rummagene, which extracts columns of genes from supplementary tables. Genes are given as human symbols even where the study used another organism, and not in the table's order.

Genes (7): GAPDH, IL10, IL17A, IL4, IL6, TNFRSF11B, TNFSF11
Column: jir-14-5367.nxml--Target
Caption: 60°C for 60 s, and 72°C for 30 s. The primers are listed in **Table 1**  Primers and Sequences Used for Real-Time qPCRGAPDHIL-1βIL-4IL-6IL-8IL-10IL-12IL-17TNF-αRANKLOPGIFN-γTGF-β

Paper: PMC8526950
